Source: Rummagene, which extracts columns of genes from supplementary tables. Genes are given as human symbols even where the study used another organism, and not in the table's order.

Genes (13): MT-CO2, MT-ND3, MT-ND2, MT-CO3, MT-ND4L, MT-CO1, MT-CYB, MT-ND6, MT-ATP8, MT-ATP6, MT-ND5, MT-ND1, MT-ND4
Column: genes-16-00879.nxml-Table_3-Gens

Paper: PMC12385210
